Paper: PMC6773515
Source: Rummagene, which extracts columns of genes from supplementary tables. Genes are given as human symbols even where the study used another organism, and not in the table's order.

Column: v1.xml-Table_1-Genetic_locus
Genes (11): ATP13A2 DNAJC13 DNAJC6 FBXO7 LRRK2 PINK1 PLA2G6 PRKN SNCA SYNJ1 VPS35

Column: v1.xml-Table_1-Gene
Genes (8): DNAJC13 DNAJC6 GBA1 LRRK2 PARK7 PINK1 PLA2G6 SYNJ1
